Paper: PMC8324870
Gene lists read by software from the paper's tables and supplementary files (Rummagene). Names were converted to human gene symbols, whatever the organism studied; row order is not kept.

Column: 41467_2021_24798_MOESM11_ESM.xlsx-Suppl_Fig_19-Unnamed_1
Genes (5): ATRIP CDC45 CLSPN PRIM1 TOPBP1

Column: 41467_2021_24798_MOESM11_ESM.xlsx-Suppl_Fig_20-Unnamed_1
Genes (6): BRCA1 BRCA2 ERCC4 FANCD2 FEN1 RAD51

Column: 41467_2021_24798_MOESM3_ESM.xlsx-exome_data-GENE
Caption: a panel of fully annotated patient-derived PDAC models with known engraftment efficiency (Supplementary Fig. **1**)  Supplementary Data 1
Genes (58): AKAP9 AKT1 ALK ARID1A ARID1B ATIC ATM ATR BCR BIRC3 BRCA1 BRD4 BRIP1 CASP8 CLTC COL2A1 CUX1 ELL ERBB2 EXT1 FANCD2 FOXL2 HLA-A HOXD13 IKBKB IL21R KMT2C KMT2D KRAS LRIG3 MLLT10 MUTYH NAB2 NIN NTRK1 PCSK7 PDE4DIP PIK3CA PML POLE PRRX1 PTPRB RALGDS RANBP2 RECQL4 RUNX1T1 SH3GL1 SMAD4 SPECC1 SPEN SS18L1 TAF15 TENT5C TET2 THRAP3 TMPRSS2 TP53 USP6

Column: 41467_2021_24798_MOESM4_ESM.xlsx-PATC53_epi-Unnamed_0; 41467_2021_24798_MOESM4_ESM.xlsx-PATC124_epi-Unnamed_0; 41467_2021_24798_MOESM4_ESM.xlsx-PATC153_epi-Unnamed_0; 41467_2021_24798_MOESM4_ESM.xlsx-PATC148_epi-Unnamed_0
Caption: a previously described approach5, we interrogated these models with a high-complexity lentiviral library targeting **2**  Supplementary Data 2
Genes (235): ARID1A ARID1B ARID2 ASF1A ASF1B ASH1L ASH2L ATAD2 ATAD2B BAHD1 BAZ1A BAZ1B BAZ2A BAZ2B BMI1 BPTF BRD1 BRD2 BRD3 BRD4 BRD7 BRD8 BRD9 BRDT BRMS1 BRPF3 BRWD3 CARM1 CBX1 CBX2 CBX3 CBX4 CBX5 CBX6 CBX7 CBX8 CHAF1A CHAF1B CHD1L CHD2 CHD3 CHD4 CHD5 CHD6 CHD7 CHD8 CHD9 CLOCK CREBBP CTBP1 CTBP2 CTCF CTSL DICER1 DNMT1 DNMT3A DNMT3B DNMT3L DOT1L EED EHMT1 EHMT2 EP300 EP400 EZH1 EZH2 FBXL19 FBXW7 H2AX H2AZ1 H2AZ2 HDAC1 HDAC10 HDAC11 HDAC2 HDAC3 HDAC4 HDAC5 HDAC6 HDAC8 HDAC9 IDH1 IDH2 ING1 ING2 ING3 ING4 ING5 INO80 JARID2 JMJD1C JMJD4 JMJD6 KAT2A KAT2B KAT5 KAT6A KAT6B KAT7 KAT8 KDM1A KDM1B KDM2A KDM2B KDM3A KDM3B KDM4A KDM4B KDM4C KDM4D KDM5A KDM5B KDM5C KDM5D KDM6A KDM7A KDM8 KIF11 KMT2A KMT2C KMT5A KMT5B KMT5C MBD1 MBD2 MBD3 MBD4 MBD5 MBD6 MECOM MECP2 MEN1 MTA1 MTA2 MTA3 NCOA1 NCOA3 NSD1 NSD2 NSD3 PARP1 PARP2 PBRM1 PCNA PHF1 PHF13 PHF2 PHF21A PHF21B PHF3 PHF5A PHF6 PHF7 PHF8 PLK1 PRDM1 PRDM10 PRDM11 PRDM12 PRDM13 PRDM14 PRDM15 PRDM16 PRDM2 PRDM4 PRDM5 PRDM6 PRDM8 PRDM9 PRMT1 PRMT2 PRMT3 PRMT5 PRMT6 PRMT7 PRMT8 RNF20 SERTAD1 SERTAD2 SETD1A SETD1B SETD2 SETD3 SETD4 SETD7 SETDB1 SETDB2 SIN3A SIN3B SIRT1 SIRT2 SIRT3 SIRT4 SIRT5 SIRT6 SIRT7 SMARCA2 SMARCA4 SMARCB1 SMC1A SMC1B SMC2 SMC3 SMC4 SMC5 SMC6 SMYD3 SMYD4 SMYD5 SP100 SP110 SP140 SP140L SUV39H1 SUV39H2 TAF1 TAF1L TET1 TET2 TET3 TRIM24 TRIM28 TRIM33 TRIM66 UBB UBE2A UBE2B UBE2E1 UBE2I USP22 USP27X WDR11 WDR5 WDR82 ZMYND11

Column: 41467_2021_24798_MOESM5_ESM.xlsx-PDAC_gene_hits-Unnamed_0
Caption: known engraftment efficiency (Supplementary Fig. 1a). These models were confirmed to harbor KRAS and TP5**3**  Supplementary Data 3
Genes (30): ARID1B ASF1A BAZ1B BPTF BRD4 CHAF1A CHAF1B CHD4 EHMT1 EP400 INO80 KAT7 KAT8 KIF11 MEN1 PBRM1 PCNA PHF2 PHF5A PLK1 PRDM2 PRMT1 SMC1A SMC2 SMC3 SMC4 TET2 TRIM66 UBE2I WDR5
